Gene lists read by software from the paper's tables and supplementary files (Rummagene). Names were converted to human gene symbols, whatever the organism studied; row order is not kept.

Genes (32): ABCA3, ABCB9, ABCF3, ABHD12, ACVR2A, ADAM15, AGPAT1, AIF1, AKAP12, AKAP7, ALKBH5, ANKLE2, ANTXR2, AP2M1, ARG2, ASF1A, ATP4B, ATP6V1G2, ATPAF2, BIRC6, C2, C5orf24, CAMP, CCSER1, CLN8, EIF2S1, FDFT1, FKBPL, FRA10AC1, GNL3, IQGAP2, RPL7
Column: media-2.xlsx-S5_UPennPDMAGMA-Unnamed_5

Genes (31): AGAP1, ARHGAP18, ART3, AS3MT, ASH1L, ATF6B, ATP1B2, ATP6V0A1, BCKDK, BIN3, BORCS7, BRD2, C4A, CAB39L, CAMK2D, CARHSP1, CCAR2, CCNT2, CLK3, CLVS2, CNTNAP1, CTIF, FXR2, GGCT, HSPA1L, ITGA8, MCM6, MEMO1, PRDM2, RUSF1, SEC24A
Column: media-2.xlsx-S5_UPennPDMAGMA-Unnamed_6

Genes (29): ASB1, ATG14, ATP6V1D, BTBD2, C1QL1, CC2D2A, CCKBR, CFB, CLCN3, CNTN1, CNTNAP4, CPLX1, DCDC2, DDX46, DGKQ, DNAAF9, DPY30, EDC3, EFNA1, EIF4A1, GOSR2, GPATCH8, HYCC1, LSM7, MBNL2, RIT2, SIGLEC1, WHR1, YIPF1
Column: media-2.xlsx-S5_UPennPDMAGMA-Unnamed_7

Genes (27): ATP11B, CACNA1B, CHADL, COASY, CYRIB, DCC, DCUN1D1, DDX39B, DLG2, DPM3, DXO, EHMT2, ELOVL7, EPB41, GPRIN3, GRK5, GRN, HEXIM2, HIP1R, HSPA1B, ITPA, MCUR1, NEK4, PALS1, SAMD4A, SEMA7A, TNXB
Column: media-2.xlsx-S5_UPennPDMAGMA-Unnamed_8

Genes (26): CAMLG, CCT3, CTSB, DDRGK1, DLG5, DRG2, FAM151B, FAM171A2, FASTKD5, FCGR2A, GBF1, GOLGA3, HEXIM1, HOGA1, ITPKA, JAM3, LSM11, LSM2, LZTS3, NELFE, NUP54, OPCML, PYGB, SAR1B, SND1, SPPL2B
Column: media-2.xlsx-S5_UPennPDMAGMA-Unnamed_9

Genes (26): DVL3, DYNC1I1, EFTUD2, FLII, FYN, GAK, GID4, GLT8D1, GRIA1, HK1, HLA-DMA, ITGA2B, JADE2, KCNIP4, KCNN3, LMBRD1, MAEA, MALSU1, NUCKS1, PAM, PUM1, RNF40, RPS6KA2, SCCPDH, SRSF12, STK39
Column: media-2.xlsx-S5_UPennPDMAGMA-Unnamed_10

Genes (22): FSD1L, FYCO1, GNAO1, GRM7, HLA-DMB, IGSF9B, ITIH1, KANSL1, LAMA2, LRRC1, LRRK2, MAP4K4, MDGA2, MIEF2, NDC1, NLGN2, PTPRA, R3HDM1, RAI1, SATB1, SCN2A, UBQLN4
Column: media-2.xlsx-S5_UPennPDMAGMA-Unnamed_11

Genes (20): HDHD2, HLA-DRA, ISYNA1, ITIH3, ITPKB, KCNQ5, LAMTOR2, MAPT, MCF2L2, MED17, MTMR7, NAGLU, NOLC1, ORC4, PDE4D, RAP2A, SCGN, SEC23IP, SOBP, STX1B
Column: media-2.xlsx-S5_UPennPDMAGMA-Unnamed_12

Genes (20): HLA-DRB1, IP6K2, ITIH4, KTN1, LINGO3, LMNA, MGAT5, MLX, MORN4, NEIL2, NPM3, NSF, PBRM1, PITPNM2, SLC44A1, SNCA, SPAST, SPATA2L, UBAP2, VPS16
Column: media-2.xlsx-S5_UPennPDMAGMA-Unnamed_13

Genes (17): LGALS3, MNAT1, MPDU1, NDUFAF2, NMD3, PDLIM2, POLR2A, PPM1A, PSMB8, PTPRN2, RAB3GAP1, SCAMP5, SENP3, SYNE1, SYT17, TPM1, VAMP4
Column: media-2.xlsx-S5_UPennPDMAGMA-Unnamed_14

Genes (16): LLGL1, NDUFV3, ORC3, PBXIP1, PSMB9, RANGAP1, RDH12, RIMBP2, RNF5, RNPS1, SEMA4A, TMEM163, TOM1L2, TUBG2, VPS9D1, VTI1B
Column: media-2.xlsx-S5_UPennPDMAGMA-Unnamed_15

Genes (14): NEU1, PCBD2, PLXNA4, RDH10, ROBO2, RPP25, SH3GL2, SIPA1L2, SKIC2, TCF25, UBE2R2, UBOX5, VAMP2, YIPF4
Column: media-2.xlsx-S5_UPennPDMAGMA-Unnamed_16

Genes (11): ORAI3, PLCD3, PPIP5K2, SERPINI1, SLC2A13, SPCS1, SSBP4, TAP1, THG1L, TNFSF12, ZFR
Column: media-2.xlsx-S5_UPennPDMAGMA-Unnamed_17

Genes (10): PMVK, PPM1L, RAB29, SHANK2, SPIRE2, TAP2, TIAL1, TTC27, UBL7, ZDHHC14
Column: media-2.xlsx-S5_UPennPDMAGMA-Unnamed_18

Genes (5): RCAN2, SASH1, SCARB2, TRIM46, ZBTB4
Column: media-2.xlsx-S5_UPennPDMAGMA-Unnamed_19

Genes (32): ABCA1, ABCB1, ABCB9, ABCE1, ABHD16A, ABLIM3, ACADL, ACBD3, ACE, ACSM5, ACTB, ACY3, ADAM10, ADAR, ADGRB1, AFG1L, AGPS, AKAP10, AKAP9, AKT3, AMFR, APOA1, APP, AQR, ARHGEF37, ARL6IP4, ART3, BPI, CBX3, CELF3, LMTK1, RPL13A
Column: media-2.xlsx-S6_UPennADMAGMA-Unnamed_5

Genes (32): ACADM, ACAN, ACTA1, ADAMTS1, ADCY5, AGBL4, AGFG2, AGPAT1, AHCY, AKT2, ALDOA, ANKH, ANKRD40, AP1G1, APBB1, APOC1, ATPAF2, BACE1, BAG5, BCAR3, BMS1, BRMS1L, BUD31, CACTIN, CAMK2D, CDK20, CELF1, CLP1, CLU, CTH, DMWD, RPS6
Column: media-2.xlsx-S6_UPennADMAGMA-Unnamed_6

Genes (32): ACADVL, AIF1, AMIGO2, ANKHD1, AOC3, AP2A2, APBB3, APOC2, ARHGAP1, ASIC2, BAG1, BAG6, BCKDK, BLOC1S1, BOLA2, BOP1, C6orf47, CAPZB, CBX5, CCT4, CD46, CDR2L, CEBPZ, CHADL, CPNE8, DDX39B, DECR2, DEFA1, EFL1, FAU, IFT122, SPPL2A
Column: media-2.xlsx-S6_UPennADMAGMA-Unnamed_7

Genes (31): ANKIB1, APOC3, AQP4, AREL1, ARF5, ARHGAP45, ARHGDIG, ATG2B, ATP9A, BBX, BCAM, CABYR, CACNG8, CBLL1, CCDC149, CCDC6, CD55, CHD4, CKB, CLPTM1, CLVS2, CSTF1, DDB2, DNAJC5, DSTN, ELP6, EMG1, FBXO25, FNBP4, INPP5K, KIF11
Column: media-2.xlsx-S6_UPennADMAGMA-Unnamed_8

Genes (31): APOM, ARFIP2, ARHGEF1, ARMC9, ARPP19, ATF6B, ATP1A3, BBIP1, BIN1, C1QTNF4, CANX, CCDC9, CCDC9B, CCK, CLEC2L, COL23A1, CPSF4, CSPG4, CUL1, DDN, DDX41, DNMT1, DOC2A, ENO1, ERCC2, FAM131B, FBXL18, GTF2F2, KBTBD4, MMP9, PAPSS1
Column: media-2.xlsx-S6_UPennADMAGMA-Unnamed_9

Genes (31): ARPC1A, ARPC1B, ATG2A, ATP2B2, AZGP1, BBS2, BROX, BTF3L4, CALB2, CAMTA2, CCNT1, CD63, CIAO2A, CRIP1, CYP51A1, DIS3L2, EEF1D, EHMT2, EIF2B3, ELOC, ENO3, FAM171A2, FBXL7, FKBPL, FNBP1L, FOXG1, HNRNPL, HSF1, LIG3, MPO, RPL14
Column: media-2.xlsx-S6_UPennADMAGMA-Unnamed_10

Genes (31): ATP5PD, BCAR1, BLOC1S3, C1S, C2orf69, CARTPT, CCNT2, CD14, CDK2AP1, CDK6, CHID1, CHST15, CNPY4, DDX25, DNAJC7, EML2, ERO1A, EXOSC7, FAM114A1, FOLR2, FSCN1, GABPB1, GIT1, GNPNAT1, GPATCH11, ILF3, KDM3B, LRRC58, MAP6, RPS11, SMPD2
Column: media-2.xlsx-S6_UPennADMAGMA-Unnamed_11

Genes (30): C4B, CAMK4, CD2AP, CDYL, CENPC, CERK, CHRM3, CHRNB2, CISD1, CLEC3B, CPNE3, CRIP2, CSNK1G1, EIF3H, FKBP8, FOSB, FSD1L, GABRA1, GAPDH, GNG4, HNRNPA1, IFFO1, IQGAP2, JMJD6, MAP1S, MEIS2, MYO7A, NLE1, NOB1, RPS14
Column: media-2.xlsx-S6_UPennADMAGMA-Unnamed_12

Genes (30): CAT, CCNY, CD302, CFL2, CLCN6, CORO6, CRMP1, CTNNAL1, CUL2, CUX1, DDAH2, EARS2, ETF1, GCC1, GEMIN7, HEATR5B, HNRNPA2B1, IFITM10, ITGA8, KANSL1, KIAA1671, KRT83, LYPLA2, METTL14, NCS1, NPEPPS, OAS3, PLD2, PSMC3, RPS8
Column: media-2.xlsx-S6_UPennADMAGMA-Unnamed_13

Genes (30): CKM, CLIC1, COPS6, COX8A, CRYM, CSMD2, CUX1, CYB561, DACT3, ELP5, ETFB, EXTL3, GGA2, GID4, HBA1, HNRNPH1, ICA1, KCNA2, KLHL21, LAMA4, LASP1, METTL5, MTA1, NFYC, PHYHIP, POLR2E, PPL, PTRHD1, PVR, SORL1
Column: media-2.xlsx-S6_UPennADMAGMA-Unnamed_14

Genes (30): COLGALT1, CPPED1, CSNK2B, CTRB1, DAB1, DTNB, DVL2, EIF1B, EML5, FEM1C, GLS2, HBQ1, HDAC3, HP1BP3, KLHL29, KPNA2, LMTK2, LRRC20, MARK2, MINK1, NT5C, NUB1, NUDT21, PLEKHA1, PPP4C, RBBP9, RTN2, SMTN, SRPK1, TAF6L
Column: media-2.xlsx-S6_UPennADMAGMA-Unnamed_15

Genes (29): CRTC3, CYP4X1, DAGLB, DLST, EHBP1L1, EHD1, EIF4EBP3, FIG4, FKBP7, GLYR1, HBZ, HPS5, LRRC4B, LUC7L3, MANBAL, MARK3, MATK, MBNL1, NGEF, NOP58, NUP50, NUP62, PAFAH1B2, PPP4R4, PRRC2A, SELENOM, SNX1, TAGLN, TSR1
Column: media-2.xlsx-S6_UPennADMAGMA-Unnamed_16

Genes (29): CUEDC1, DCLK2, DKK3, DNAJC11, ENTPD3, ERCC1, FERMT2, GPATCH8, GRN, HPX, ICA1L, INTS2, MARK1, MESD, METTL26, MGAT5, MIPEP, MYH7B, NUP160, NUP88, PHLPP2, PRCC, PSMA3, PTPN23, RHOT2, SOD1, TNXB, TPT1, ZBTB47
Column: media-2.xlsx-S6_UPennADMAGMA-Unnamed_17

Genes (28): CRACDL, DLG4, DPP9, ECH1, FAM117B, FBLN5, FCGR2A, GBP5, HOPX, INTS4, ITGA2B, KIF1C, MRC2, MVB12B, NEFL, NF1, NOP2, PDS5A, PIAS1, PLEKHA3, PPIB, PRPF8, PSMC6, REEP2, STUB1, TMCC1, USP35, ZKSCAN1
Column: media-2.xlsx-S6_UPennADMAGMA-Unnamed_18

Genes (27): DLGAP1, DPY19L4, EIF4G3, FCGRT, FYN, GPRC5B, IK, INTS8, ISYNA1, ITGB3, KIF21B, LAMTOR4, MRPL24, N4BP1, NEFM, NPPC, NRN1, PPP1R11, RAB6B, RFC1, RIMS3, RNF5, RORA, SCAF4, TPD52L2, TTC5, YDJC
Column: media-2.xlsx-S6_UPennADMAGMA-Unnamed_19

Genes (27): DOP1A, DUSP26, ELMOD2, FSTL1, GTF3C5, KCTD2, KCTD4, KRIT1, LBP, LIN7B, MAP3K20, MEF2C, MRPL42, NRP1, NTM, PEPD, POLR2G, RAB7A, SEC24B, SEPHS1, SF3B4, SOWAHB, TASOR, THADA, TSPAN14, WWOX, ZFAND1
Column: media-2.xlsx-S6_UPennADMAGMA-Unnamed_20

Genes (26): DYNC1LI1, EML6, EVI2A, GBP1, HEPACAM, KPNB1, MBLAC1, MCM7, MRPL43, MT1E, MYT1L, PCBP2, PDAP1, RABEP1, RANGAP1, REEP6, SAA1, SNRPD2, SRSF10, STARD10, STX1B, THRA, TMEM237, TRAPPC14, TYW5, WWP2
Column: media-2.xlsx-S6_UPennADMAGMA-Unnamed_21

Genes (26): EPHA5, FAM76B, FCHO1, GBP2, IRF2BP1, MAPRE2, MRPL58, MTHFR, MTMR2, NCOA1, NFATC2IP, NQO1, PDE4B, RAP1GAP2, RARRES2, RPE, SERPINA10, SOS1, SPAG7, STXBP1, THOC1, TSPOAP1, UBE2L3, USP14, USP6NL, XYLB
Column: media-2.xlsx-S6_UPennADMAGMA-Unnamed_22

Genes (24): FLRT2, FMNL2, GPX4, HLA-DRA, LTBP3, MAPT, MRPL9, NPTX1, NSRP1, OGFOD2, OTULIN, PDCD4, PPM1E, RGS20, RIC8B, RRP15, SERPINF1, SSBP4, UBFD1, USP24, WAC, YES1, ZMYM4, ZPR1
Column: media-2.xlsx-S6_UPennADMAGMA-Unnamed_23

Genes (19): FOLH1, GPC6, GRK3, HLA-DRB1, MAP3K2, MARK4, MRPS23, NSF, PEX16, PFDN1, PFN1, PHF3, PPP1R37, SAR1A, SERPINF2, SHISA9, SNX27, TAF6, USP8
Column: media-2.xlsx-S6_UPennADMAGMA-Unnamed_24

Genes (19): FRYL, HSPA9, ITGAM, MADD, MAPK8IP1, MRPS5, MYDGF, PGGT1B, PKP4, PPP1R1A, PRKCE, QTRT1, SDF2L1, SERPING1, SLITRK1, SLTM, STARD7, TARDBP, VPS36
Column: media-2.xlsx-S6_UPennADMAGMA-Unnamed_25

Genes (18): GCLC, IGLON5, LCP1, MCC, NCK2, NDUFAF7, NEDD4L, PGM3, PRKAA2, PTEN, PTPN21, RAB36, SEZ6L2, SNCA, SUPT4H1, SYMPK, TLK2, WWP1
Column: media-2.xlsx-S6_UPennADMAGMA-Unnamed_26

Genes (17): GNS, LILRB1, MAIP1, MCRIP2, NECAB1, NME8, OVCA2, PRKD2, PTPN1, RAB22A, RNASEH2B, SLC16A14, SPATA2, STX6, TAF4, TGFB2, YTHDC1
Column: media-2.xlsx-S6_UPennADMAGMA-Unnamed_27

Genes (17): LACTB2, LPCAT3, MFF, MINDY2, NUDT4, OTUB1, POLR3D, PRKD3, RAB11FIP3, RNF167, RUNDC3B, SLC24A4, STMN4, SUGT1, TRIM44, ZC3H14, ZEB1
Column: media-2.xlsx-S6_UPennADMAGMA-Unnamed_28

Genes (15): LRCH4, LRRC8D, MTCH2, MTSS2, PDE4D, PIP5K1C, PRKRA, RALGAPA1, ROCK1, SCARA3, SCG5, SYT17, TDRKH, TEK, UHMK1
Column: media-2.xlsx-S6_UPennADMAGMA-Unnamed_29

Genes (15): LRRC25, LZTS2, NDUFA12, NECTIN2, PLXND1, PRRT1, PTCD1, RTN4, SIDT2, SQSTM1, TMED7, TOM1L2, TRAPPC6A, TRIM3, YPEL3
Column: media-2.xlsx-S6_UPennADMAGMA-Unnamed_30

Genes (14): MAP3K11, NDUFA2, OAS2, ORAI3, PPP1R14C, PTPMT1, RFTN1, SKP1, SMG8, SRXN1, TMED9, TRIM4, WIPI2, ZC3H15
Column: media-2.xlsx-S6_UPennADMAGMA-Unnamed_31

Genes (13): NDUFAB1, OMG, OTULINL, P2RY1, PTK2B, RABAC1, RHBDL1, SNX15, SRPK2, STX4, TMEM230, TRIT1, ZMAT2
Column: media-2.xlsx-S6_UPennADMAGMA-Unnamed_32

Genes (12): NDUFAF6, OPALIN, PALD1, PLEKHA6, RAC1, RGMA, ROGDI, TICAM2, TMEM169, TRPC4AP, UFC1, ZNF622
Column: media-2.xlsx-S6_UPennADMAGMA-Unnamed_33

Genes (12): IFT70A, NDUFB9, PDIA2, PLCB2, PPP1R13L, RFX3, RMDN1, SLC38A7, TMEM245, TOMM40, WDR12, ZNF800
Column: media-2.xlsx-S6_UPennADMAGMA-Unnamed_34

Genes (10): NDUFS3, PIP4K2A, PLCG2, RAB3IL1, RTN4RL2, SCYL3, SPRED2, TTC8, UBE2N, VOPP1
Column: media-2.xlsx-S6_UPennADMAGMA-Unnamed_35

Genes (10): OPA3, PROX1, PTPN12, SEC22A, SEMA4D, SH3GLB1, SSH2, TUBGCP5, VPS33A, ZDHHC3
Column: media-2.xlsx-S6_UPennADMAGMA-Unnamed_36

Genes (9): OSBPL1A, PTPN6, RABEP2, SHOC2, SLC14A1, SNX19, STRN4, USP21, YOD1
Column: media-2.xlsx-S6_UPennADMAGMA-Unnamed_37

Genes (8): OSBPL6, RRBP1, SH3YL1, SLC20A2, SLC2A12, TANC2, TCAIM, WDR18
Column: media-2.xlsx-S6_UPennADMAGMA-Unnamed_38

Genes (7): PHB1, SAMSN1, SPNS1, SPRYD4, TC2N, TEAD1, TEX10
Column: media-2.xlsx-S6_UPennADMAGMA-Unnamed_39

Genes (7): PHB2, SEC23B, ST8SIA3, SYPL1, TFB1M, TMEM121, TMEM179B
Column: media-2.xlsx-S6_UPennADMAGMA-Unnamed_40

Genes (7): PHOSPHO1, SLC1A5, SV2A, TMC6, TMEM132E, TMEM259, TRIOBP
Column: media-2.xlsx-S6_UPennADMAGMA-Unnamed_41

Genes (7): PICALM, SLC2A5, TAFA1, TRIO, TSPAN5, TUBB2B, TXNDC16
Column: media-2.xlsx-S6_UPennADMAGMA-Unnamed_42

Genes (7): PITPNA, SNX33, TBC1D7, TTC9B, UBA6, UBXN10, YTHDC2
Column: media-2.xlsx-S6_UPennADMAGMA-Unnamed_43

Genes (7): PMFBP1, SP1, THY1, UCKL1, WDR24, WHRN, ZFPL1
Column: media-2.xlsx-S6_UPennADMAGMA-Unnamed_44

Genes (5): PRXL2A, ST6GAL1, TIPRL, VAC14, WIPF1
Column: media-2.xlsx-S6_UPennADMAGMA-Unnamed_45

Paper: PMC10849701
